Paper: PMC6508100
Gene lists read by software from the paper's tables and supplementary files (Rummagene). Names were converted to human gene symbols, whatever the organism studied; row order is not kept.

Column: v1.xml-Table_1-Gene
Genes (30): NDE1 VLDLR KIF2A KIF5C RELN CDK5RAP2 ERMARD FAT4 MCPH1 FKTN EML1 DCX WDR62 FLNA PAX6 ARHGEF2 ACTB ACTG1 TUBB2B SRPX2 STIL ASPM EOMES ARX FKRP TUBG1 ADGRG1 DCHS1 CPAP TUBA1A
